Paper: PMC5739069
Source: Rummagene, which extracts columns of genes from supplementary tables. Genes are given as human symbols even where the study used another organism, and not in the table's order.

Column: v1.xml-Table_1-Candidate_Gene
Genes (12): FOXC1, CAV1, TMCO1, ABCA1, PMM2, FNDC3B, TGFBR3, GMDS, AFAP1, GAS7, TXNRD2, ATXN2
